Gene lists read by software from the paper's tables and supplementary files (Rummagene). Names were converted to human gene symbols, whatever the organism studied; row order is not kept.

Genes (22): ATF3, BAP1, BRCA2, CTTN, E2F1, EGFR, HCFC1, HSPA5, ITPR3, MCRS1, MDM2, MITF, NOX4, PHLPP1, PRDX1, RAD51, SETD2, SLC7A11, SMAD2, SNRPF, UCHL1, UCHL3
Column: fonc-10-592501.nxml--UCHs_family
Caption: UCHL1 as well as other UCH family members in human malignancies are summarized in **Table 1**  Overview of interacting proteins with UCHs family in various human malignanciesUCHL1MDM2β-cateninNOX4EGFRHIF-1cyclin B1PHLPP1MITFSMAD2TGFβ type I receptorCTTNmTORC1eIF4FUCHL3BRCA2RAD51UCH37/UCHL5PRDX1SNRPFSmad2GRP78E2F1Rpn13BAP1HCF-1Ino80Gamma-tubulinASXL1/2MCRS1Histone H2AIP3R3ATF314-3-3 proteinSLC7A11

Paper: PMC7878561
